Paper: PMC12238021
Source: Rummagene, which extracts columns of genes from supplementary tables. Genes are given as human symbols even where the study used another organism, and not in the table's order.

Column: Table2.xlsx-Upregulated-Unnamed_2
Genes (82): ANKRD55, APLP1, C1S, CABP4, CATSPER1, CCL2, CD69, CFB, CHST1, COL4A1, COL4A2, CSF2, CTHRC1, CTSS, CX3CL1, CXCL1, CXCL10, CXCL11, CXCL2, CXCL3, CXCL5, CXCL6, CXCL8, CXCR4, CYTL1, DPEP1, EBI3, ESM1, F2RL1, FAP, FAT1, HDAC9, ICAM1, ICOSLG, IFI27, IFI6, IL1A, IL32, IL4I1, JAK3, KREMEN1, LIPG, LTB, MMP1, MMP10, MMP11, MOBP, NACAD, NCKAP5, NFKBIZ, NID2, PAPLN, PARP8, PCDH1, PCDH12, PLA2G4C, POU2F2, RASGRP3, RGCC, RND1, SELE, SEMA3G, SEMA7A, SERPINE1, SLC12A2, SLC2A6, SLC7A2, SNAI1, SOCS3, SOD2, TCIM, TGFB2, TGFBI, THSD4, TNC, TNFAIP3, TNFRSF4, TNFRSF9, TNR, TTC29, VCAM1, ZC3H12A

Column: Table2.xlsx-Downregulated-Unnamed_2
Genes (52): ACP5, AK5, ALDH1A2, ANGPT1, ANKRD29, AQP1, ARHGAP20, CALB1, CCSER1, CD36, CLU, CRACR2B, DNASE1L3, DPP4, ELMOD1, ELN, EMP2, ENPP2, FBLN2, FMO3, GALNT15, GPX3, GUCY1A1, HIF3A, ITLN2, KLF15, MRAP2, MSTN, MYO7A, N4BP2L1, NOS1AP, NPR1, NUPR1, PDK4, PHYHD1, PKHD1L1, POSTN, REEP1, RNFT2, SCGB3A1, SEMA6A, SGSM1, SNAP91, SORBS1, SRPK3, SSTR1, STAB2, STEAP2, SYBU, TMT1A, TMTC1, WDR97

Column: Table3.xlsx-Upregulated-Unnamed_2
Genes (34): ANGPT2, ATF3, ATP1B1, CHST1, COL15A1, CXCR4, DPEP1, DRAXIN, EPS8L2, ESM1, ETV7, FAM184B, GEM, GPIHBP1, HDAC9, INSR, JPH4, KITLG, MMP1, NECTIN4, NID2, PHYHD1, PRDM1, PRND, PTGR2, PTPRU, RASD1, SLC7A11, SRPK3, SULF2, SYNM, UNC5B, VAT1L, WASHC1

Column: Table3.xlsx-Downregulated-Unnamed_2
Genes (68): ACAT2, ADAMTS1, ADAMTSL1, ADTRP, AK5, ANKRD55, BMPER, C1R, C7, CCDC190, CCNB1, CCNB2, CD36, CDC20, CDCA8, CDKN2C, CENPA, CLDN11, COL4A6, CPA4, DAW1, DBF4, DHCR24, FST, FSTL5, G0S2, GDF3, GGT5, GPRC5A, HMGA2, HMMR, IL33R, KIF20A, KRT19, KRT80, LDLR, MEST, MGARP, MT1E, NEGR1, NLGN1, NR2F1, NTSR1, NUF2, ODAD2, PCDH7, PLK1, PRSS3, PSRC1, RFLNA, RGS4, RGS5, S100A2, SAPCD2, SEMA3A, SLC38A5, SOCS3, STEAP1, SULT1B1, TEAD3, TESMIN, TMT1A, TNR, TOX, TSPAN33, UCP2, ZNF467, ZNF804A
